Paper: PMC9364282
Source: Rummagene, which extracts columns of genes from supplementary tables. Genes are given as human symbols even where the study used another organism, and not in the table's order.

Column: 12885_2022_9969_MOESM1_ESM.docx-2-Co-expressed_gene
Caption: to 8 missense substitutions and one in-frame deletion in patients with multiple samples (see **supplementary information**)  Additional file 1: Table S 1. Corresponding statistical tests and study attributes reported for analyses conducted on KPNA2 expression levels in breast cancer studies selected from cBioportal. Fig S 1. Beeswarm plots of KPNA2 mRNA expression levels as a function of patient age. Fig S 2. Pan cancer evaluation of KPNA2 transcriptional levels in different cancer types. Blue represents lower levels of expression, while red indicates overexpression of KPNA2. The numbers presented represent the number of studies meeting the search criteria for downstream analysis. Fig S 3. Corresponding boxplots of KPNA2 mRNA expression profiles in different breast cancer types (left boxes- 1) versus normal breast tissue (right boxes- 2) as obtained from Oncomine. Data presented for ductal breast carcinoma (DBC) (A), invasive ductal carcinoma (IDC) (B), invasive ductal breast carcinoma (IDBC) (C), invasive lobal breast carcinoma (ILBC) (D), invasive ductal breast carcinoma (IDBC) (E), breast carcinoma (BC) (F), invasive breast carcinoma (IBC) (G) and medullary breast carcinoma (MBC) (H). Table S 2. Breast cancer subtype expected False Discovery Rate (FDR) per prognostic endpoint from KM plotter. Fig S 4. Heatmap of KPNA2 mRNA co-expression with estrogen receptor (ESR1) and progesterone receptors (PGR) across all breast cancers, obtained from Geneminer. Fig S 5. Differences between KPNA2-correlated genes in healthy and a variety of breast cancer tissues. The colour shade indicates the level of confidence that two proteins are functionally associated, given the overall expression data. Co-expression scores are based on mRNA expression levels and protein co-regulation. The black colour indicates the absence of data. Heatmaps of protein-protein correlation matrices in healthy tissue (A), breast cancer tissue (B), ER+ (C), ER- (D), PR+ (E), and PR- breast cancer tissues. Table S 3. Categorizing multiple KPNA2 co-expressed genes according to their biological role and cancer implications obtained from Kyoto Encyclopedia of Genes and Genomes (KEGG) https://doi.org/10.1093/nar/28.1.27. In association with UniProt and the Human Proteome Atlas, this resource provides a link of gene functions to published literature. Gene subcellular location obtained from EMBL-EBI GO Annotations (QuickGO (ebi.ac.uk))
Genes (36): ANLN, BUB1B, CCNA2, CCNB2, CDC20, CDC45, CDCA8, CDK1, CDKN3, CENPU, CEP55, DSCC1, DTL, ECT2, HMMR, KIF14, KIF2C, KNL1, MAD2L1, MELK, MYBL2, NEK2, NUF2, NUSAP1, PCLAF, RRM2, SACK1D, STIL, TACC3, TOP2A, TPX2, TRIP13, UBE2T, UHRF1, ZNF367, ZWINT
